Gene lists read by software from the paper's tables and supplementary files (Rummagene). Names were converted to human gene symbols, whatever the organism studied; row order is not kept.

Genes (64): S1PR4, PDE4C, ALK, PCDHGA4, LYPLAL1, GPAM, CDK3, HSD3B7, LPO, OR6A2, GDPGP1, EPCAM, SPRED2, AIM2, RNF123, TUFT1, COLQ, HERC2, CAT, SIK2, DPH2, RETSAT, MMRN2, JAG1, TBC1D12, ZCCHC8, BCAS1, ACOX2, SEMA6D, IL17RB, DUS1L, FRRS1, C16orf82, ABCD4, NDUFS3, UTP20, SPMIP9, TNC, LINGO1, PNN, ERICH5, AGGF1, USP35, GALNTL5, GTPBP4, GPC5, MTERF1, GRHL3, CATSPER4, CARNS1, CNTNAP5, KIFC3, ASH1L, KCNK7, NQO1, HEPACAM2, RNF6, OPRM1, SPRR4, CHIT1, HAUS8, SYT6, TDP1, ALG14
Column: main.nxml-Table_2-Gene

Genes (19): RASA1, ARID4B, ITGA2B, BACH1, TSPAN33, ENOSF1, EYS, ESAM, IL1RN, MARCKS, SLC24A3, TRAPPC13, CEP83, VSIG2, CMTM5, LCN2, GSN, RNF175, PITPNM2
Column: main.nxml-Table_3-Gene

Genes (34): OPTN, KPNA6, WNK1, FURIN, RNF213, GRK6, RAB10, FLOT1, HIPK1, EPB41, GNAS, DCAF11, HMGN1, BNIP3L, EIF1, MPP1, PPIA, SMARCC2, GUK1, EHBP1L1, IRAK1, ARRB2, ITGB1, ACTR3, CSDE1, UNC119, DOCK8, HPSE, GPS2, MARCHF6, ADIPOR1, RNF10, FLNA, R3HDM4
Column: main.nxml-Table_4-Gene

Genes (56): AGBL5, PKMYT1, ITGA2B, PITPNM2, TREML1, ACTN1, F11R, VSIG2, GAS2L1, CYB5R3, MTURN, MLC1, LTBP1, SLC24A3, PEAR1, ENTREP3, RBPMS2, ITGA9, STOM, CMTM5, F2R, GSN, ATP2A3, LAT, GP9, PGLYRP1, RAB1B, ENOSF1, MAVS, GPI, MYLK, SLC2A5, SLC39A3, RAB6B, TADA3, SLC44A2, DNAH11, ACTB, PPBP, MCU, AGPAT1, ESAM, PTPA, TLN1, PARVB, ZNF185, LCN2, PTGS1, ITGB3, NCAPD2, MAP1A, TSPAN33, ITGB5, PCSK6, OST4, MARCHF2
Column: mmc1.pdf-4-Unnamed_0

Genes (55): CRAT, CLCN4, CLTCL1, VCL, SMOX, CCL5, RUFY1, MS4A3, SELENON, H3C2, AUNIP, G6PD, NRGN, PF4, CEACAM8, VIPAS39, PLTP, CCND3, SLC44A1, VSTM1, UFD1, WNT11, RTN3, FADS2, MED12L, TTC7B, MPIG6B, LTF, PYCR2, YWHAH, ENDOD1, SELP, SUSD1, MYH9, SH3BGRL3, TAL1, CENPT, MYL9, ABCC4, CDK2AP1, TRAPPC1, CEACAM6, GNAZ, CTSG, DAAM1, BRD3OS, RYR2, ATP5F1D, DGKG, YIF1B, CAPN1, PDLIM1, C1orf198, ACTG1, TPST2
Column: mmc1.pdf-5-RXFP2

Genes (57): COPS5, LIPE, BMP6, RBX1, GPX1, TPX2, UBL4A, ZYX, AVL9, SLC25A45, H2AX, PRTN3, OAZ1, TSPAN2, BEND2, ABCC3, MEMO1, PAQR7, CLU, AZU1, ACRBP, MPO, GATA1, LPO, PROS1, DNAH10, INF2, AQP10, PTPRJ, MINDY1, RRM2, HMGN2, MFSD2B, CHADL, ATP13A2, HSPA12B, CTDSPL, MCUR1, PRUNE1, CD151, NID1, TUBA8, GRAP2, SPINT2, WBP2, CDCA7L, ANP32B, SPARC, ACOT8, TCN1, TBXA2R, GUCY1B1, TALDO1, TMEM185A, RCAN1, LAMTOR1, EHD3
Column: mmc1.pdf-6-NDUFAF3

Genes (18): RTN1, HDGF, TMEM250, PLXNB3, ABLIM3, PCYOX1L, KIF3C, SLC39A4, MSRB3, SLC35B4, MYBL2, GUCY1A1, KLHDC8B, PBX1, CSRP1, DPY19L1, SAMD14, CTTN
Column: mmc1.pdf-7-F13A1

Genes (55): SLC35B4, KLHDC8B, LCP2, TRAPPC13, BACH1, ZNF512B, TDRD6, CSRP1, NFKBIZ, CD300E, SAMD14, PHACTR1, SAMSN1, KIF3C, MYBL2, ZC3H12A, AP1AR, EPGN, NAB2, EYS, ABLIM3, SGTB, PGM3, STX17, SDCBP, MARCKS, PCYOX1L, HDGF, TMEM250, CTTN, ZNF267, LPAR6, RANBP2, ATP13A3, GNS, GUCY1A1, PLXNB3, MARCKSL1, ARID4B, RNF175, DPY19L1, SLC39A4, MSRB3, IL1RN, TSLIG3B, RTN1, SLC24A5, CHST7, RASA1, ATP2B1, PBX1, HCAR3, HIF1A, DDX60L, CEP83
Column: mmc1.pdf-8-F13A1

Genes (1958): ERLEC1, CARM1, CTBP1, ATP6V1C1, SEL1L, ABCB7, ECPAS, PPM1M, TMEM183A, TAP1, SAMM50, CHD3, RFXANK, TPM4, HDAC1, TOPBP1, MAPK1, PPP4C, DHX16, PDS5A, RGL2, PQBP1, TMED4, PLEK, UBR5, ARPC2, ELOVL5, ATP2A2, PGAP6, PNKP, HPSE, TMEM120A, ST3GAL4, TPP1, EIF4A2, AP3D1, NFKB1, DNAJC13, PDCD6IP, ADAM15, RPRD2, GLUL, GRK6, SERP1, GHITM, U2SURP, TMEM131, KHNYN, NEU1, PLP2, ITGB1, AP3B1, CD44, CPNE1, UIMC1, TNPO1, ATG3, BAZ1B, BRD7, TYMP, SDAD1, HADHB, REPS1, PDCD4, ARHGEF1, KAT6A, CAPN2, EIF2B1, PMPCA, NTNG2, ATP13A3, TUT7, ACTR3, USP24, PRKCD, CD53, SIRT2, STAB1, ATOSB, ZMIZ2, PDPR, PPM1A, ATP5F1A, ZNF638, CD6, ADIPOR1, NCBP1, NKAP, TSC22D4, KIDINS220, YWHAE, CDKN1A, PTPRJ, NLRC5, STX16, TAF2, PIEZO1, NNT, SETD2, ZC3H7B, HNRNPUL1, VRK2, SLC43A2, ATG2A, NARS1, VPS28, RARS2, SERINC3, BCOR, SSX2IP, KAT8, PPP3CB, MAP3K1, ENTPD4, ACAA1, WAS, MCMBP, EIF4B, LNPK, WSB1, RAB14, GUCD1, APMAP, PPP1CB, FAM199X, MYO1F, CUL4A, TMEM164, SRSF1, USP45, SEPTIN6, SMARCA4, TYK2, CPSF6, XPO4, RNPC3, SPTBN1, POLG, ZNF592, BCR, USP7, NBR1, OS9, MARK3, DNAJB2, OTUD4, AKNA, YJU2B, FUS, CBX3, PANX1, NCF1, FMR1, STK4, INTS1, PSMB4, CHTOP, ELOVL1, ITGA2B, REPS2, DDB1, ME2, PDLIM7, SMARCA5, KAT7, EHD1, NSMAF, NPEPPS, OSBPL8, EFHD2, CD3D, CYTH1, RANGAP1, PANK3, MLST8, IDH3G, MBNL1, MAGED2, SERF2, FYB1, TMEM248, CMTR1, TMEM11, PSD4, TRAPPC12, RAB18, U2AF2, PARL, ALAS2, RASGRP2, BAZ2B, VASP, R3HDM2, CELF1, GSK3A, BCL3, MAP3K11, KCTD20, BRD9, ARFGAP2, HUWE1, GALC, FAM107B, MAN2A1, SLC9A1, ELP3, ZZEF1, CHD8, MAPK8IP3, TNK2, PSME4, ABCC3, RASAL3, ARID4A, DHX40, ATP6V0A1, NUP85, GBF1, NCOA1, SELENON, MTA2, PLEKHM1, PSMB10, MECP2, ADAM17, SNX19, MRS2, UBE4B, XRCC1, EPSTI1, DNAJC7, HINT3, SREBF2, CEP350, RUFY1, ARHGAP45, SPAG5, GTF2I, ADGRE5, DAZAP2, SMOX, BIRC6, STT3B, IRAK1, JAML, EDRF1, CUL5, PTPRA, MYH9, PET100, TLK2, STK39, ERGIC3, DOCK5, SRRT, RCOR3, FXR2, ELAC2, CERS2, TARS1, PHF3, USP39, RHOT2, PILRA, HSP90AB1, SUCO, ATAD5, SON, IPO9, MBTPS1, TTC17, DOK3, NAMPT, SP100, WRN, ANXA1, MAP4K2, RASGRP4, RXRA, GK, PSME3, HECTD3, STMN3, MEF2A, CLIP1, FBXO38, TBC1D20, GPN1, ANKRD9, ZRANB2, COPA, ATP2A3, CDK5RAP2, PPP2R2D, SCAF11, SAP30BP, TXNL1, PHF11, ACAD9, ASAP1, ESD, SECISBP2L, MAT2A, TNFAIP3, PHF12, TLK1, FAM120A, SLC35F5, SYNE3, OSBPL2, HBP1, AAGAB, UBB, TRIM8, PRPF8, INPP5D, ZNF124, HSPD1, MTMR14, CUL2, AREL1, PRR14, MINDY3, MSL3, AHCYL1, FNTA, SYNE1, PLB1, MYO15B, PABPC1, ITGAX, PARP4, NOP14, SPATA13, ATF6B, IL6ST, NUP188, DCP2, RARS1, TRIM14, WDR45, CPEB4, C1orf162, CPT1A, SRF, TERF1, KDM5C, PRPF38A, UBQLN1, RFX5, GLG1, CNP, TAP2, GMPR2, CNNM3, PSMC3, CCDC69, LIMD2, PLBD2, RANBP9, SIKE1, CD247, CNOT2, STK11, NOTCH1, PNPLA6, FOXJ3, RFC1, PFKP, PSAP, ANKLE2, SELENOF, UBR2, SMG9, GMIP, PPP6R2, NSUN2, SLC75A1, CDA, FZR1, LPCAT2, PDE4B, TMEM63A, CD151, COPE, LYAR, PIK3R2, DDX50, CHPT1, PHC3, TPM1, SND1, SIGLEC5, EPC2, DVL3, AP1B1, KIF22, IL2RG, PLEC, BACC1, LTAP1, E2F4, FRYL, DHX38, THBS1, GYS1, TRA2B, LIN54, SH3TC1, AP5Z1, ARHGAP10, PICALM, ZBTB44, BNIP3L, NUDC, FERMT3, UFC1, CCT5, ZNF598, DENND1B, TPP2, TAGLN2, ATXN2, STK40, SRSF5, PRKAR2B, PITPNA, CFP, LAT2, WRNIP1, RBM10, BRWD3, SLBP, TSEN54, UVSSA, LSM14A, IKZF1, SOAT1, CC2D1B, GUSB, RUSF1, PDCD10, UBE2H, NSUN5, VPS39, PKIG, USP10, CD46, ZNF451, NAP1L4, PARP8, PDE8A, TATDN2, LSG1, ATP5MF, GANAB, ZBTB35, CRTC2, UBE2E1, C5orf22, UNC119, CARD11, CPD, SUPT4H1, POU2F2, LIMK2, SSRP1, UBR3, WDR73, TNRC6B, ZDHHC6, ANAPC5, UGGT1, SEC16A, PFDN5, RALY, ITPR2, IL1RN, BTBD6, PTDSS1, CYBA, CSF2RB, VPS8, COASY, CREB1, ANKRD36, PLCB2, PTP4A2, PSTPIP2, CARS2, NUP98, ARHGEF2, KIF2A, IFI16, LRP1, AKR1B1, RBM33, CLPTM1, CLN3, PRMT2, MYCBP2, MCM7, STX18, TUT4, ADCY7, SZT2, TXNDC16, POLR2G, ATP6V0E1, COA8, DGKZ, WDR11, FCMR, XPO6, YME1L1, TRIM11, UPF2, PDCD11, GABARAP, HLA-A, CD36, ZNF410, DDX54, PSMA5, RNF216, ANPEP, TNFRSF14, HSPA9, AQR, HTT, KTN1, CNOT1, MICAL1, MARCHF6, EDEM1, MLLT1, LRBA, TRAPPC10, GATAD2A, HGS, RPS6KB2, EIF2A, TASOR, TXNDC15, EFTUD2, SYK, DAZAP1, HERC1, HIPK3, FBH1, ESYT1, RGS3, WASL, BLTP2, MAP2K3, STAG2, RNF41, PLEKHB2, PAPOLA, PRKAA1, DRG1, KDM2A, TJAP1, CPEB2, PTPN6, CAMTA2, ZNRD2, LCOR, SKIC3, PUM3, RBM3, ANKHD1, POLD4, DCXR, INPP5A, SLC12A6, ATXN2L, TBC1D23, CUL1, CLPTM1L, PRKACB, THOC2, GZMB, USP12, ITGA4, LAMTOR5, TRABD, UBA7, MVP, KMT2A, FLOT2, MAF1, SEPTIN1, BNIP2, CAND1, UBAP2L, ARCN1, KHDC4, CTDSP1, DMXL2, RAB35, NAE1, GPS2, SKIC2, TRAPPC3, BIVM-ERCC5, BCL2L13, HNRNPH3, PUM1, SP140, RPL31, OFD1, ANAPC2, ATP11A, WIPI2, CANX, HNRNPA3, SLA2, PTMA, TERF2IP, EPB41, SMARCC1, CD48, AMZ2, CIAO1, CDC37, HADHA, VCAN, TES, IDS, PPME1, MLLT6, NUMA1, SPG11, ATP13A1, EIF3I, USP15, CCT8, MUS81, CSNK1D, SENP3, ARHGAP30, LIMS1, RPS3A, RNPEP, COPB1, SMARCD2, TAF1, TRIM21, SUN2, SFXN3, MAP4K1, SART1, LILRA2, KPNB1, FOXP1, ANKRD13D, DENND3, ABLIM1, TPR, COX17, TRPV2, ADD1, SMCHD1, RPS6KB1, ZSWIM8, RNH1, CNOT8, FKBP15, GPSM3, SEC23IP, FBRS, TEX261, TSC2, WDR26, TBC1D17, LMNB1, ZNF335, ZNF316, USP34, PCYT1A, SNF8, TRIM23, RDH11, PPP6R3, THOC1, LY96, UROD, ASAH1, YWHAB, SYVN1, ATG4B, PSMD1, NISCH, ZNF655, AAK1, ATP5F1B, NCF2, ZBTB7B, CLK2, GPR108, ARPP19, TRAF7, STRN4, TCF25, TUBGCP3, NXF1, SREK1, EML4, CRIP1, DYNC1I2, SMC1A, ARRDC2, CXXC1, NUP58, AUP1, KBTBD2, ANAPC15, ENO1, BRD4, SEC13, PPP1R9B, DAXX, PAF1, RPS6KA1, CWC15, TTC19, FAM76A, GTPBP6, PTBP3, TNRC18, FYN, IKBKG, DDX17, BRD2, RPN2, ETV6, RPSA, UBXN1, VAV1, TMEM63B, ZNF385A, WDR83OS, PITHD1, RPA1, SMG7, EIF5, DENND1C, MCEMP1, CSDE1, KHSRP, ITGAL, FXYD5, HMGA1, IDH3B, UBXN4, ARIH1, STXBP3, GOLGB1, OAZ2, ABCA7, ADRM1, UBE2D3, IRF1, PSEN1, LPXN, ITGA5, ATP2C1, AGO4, CNOT3, TBXAS1, EWSR1, DLST, YAF2, MTSS1, KMT2D, GAK, CYFIP2, SHC1, THUMPD1, ASB6, HLA-DRB5, MRPL12, DYSF, OSBP, LTBR, CD2AP, STAT5A, RALGAPA2, IL10RB, AGO1, CD55, SBNO2, ECD, SPATS2, WDR1, ATP6V1D, FLNA, HACD4, MX1, THEMIS2, DCAF8, TNKS, RBM39, APEH, ATP9B, SNX14, SORL1, TUBGCP2, NDUFAF3, DOCK2, RAB6A, OGT, UCP2, ADGRE1, PRKAR2A, COPG1, EIF4H, MAP2K7, GOT2, PSMD4, AP2A2, HFE, ZNF148, SNX10, TMBIM1, DDX39B, DMTF1, NCKAP1L, SYNE2, RAB27A, TRAK1, MANBA, AK6, ICAM1, ZNF236, TBC1D5, REC8, RAB10, RNF44, CALR, CHD4, MPP1, SH3BP2, RNPS1, RELA, ERN1, TIAL1, PI4KA, SLC6A6, PTGES2, EIF4A3, KDM6A, NUCLEOLIN, LEPROTL1, PTGS1, MYLIP, SMU1, CLASP1, SH3BP5L, TAX1BP1, POLR1D, SMARCD3, EPG5, STAT5B, BAG6, EPB41L3, RPS8, PRRC2B, TMEM38B, TAF10, ATP1A1, CHFR, DLGAP4, B9D2, API5, SHMT2, SEC31A, NCOR2, BLOC1S6, SNRPA1, SLC7A5, PI4K2B, CCT6A, SYNRG, TAF6, MCOLN1, TSC22D3, KMT2C, HNRNPAB, RBM5, MLXIP, EVI5, ZC3HAV1, C6orf89, MTIF3, GSPT1, AGTPBP1, VPS37C, RGL4, NASP, DHX15, PDXDC1, NDUFA3, PITPNM1, INSIG1, MGAM, INPP4A, SPAG9, TUBGCP6, SLMAP, RBM23, RASSF2, OXSR1, GGA3, ANXA7, CELF2, MBD1, PNKD, KAT5, LRCH3, RMC1, PDHA1, EMC3, TBC1D14, FARSB, YEATS2, PKM, TC2N, SHOC2, SELENOH, TINF2, NQO2, ATP6V1B2, SMPD2, SRPRA, IQGAP1, ARFGEF1, PTPN22, TPRG1L, ZC3H11A, LUC7L3, GRK5, GET3, MAP2K2, RBM38, AKT2, SEC14L1, BAP1, PHB2, GALNS, CHMP5, COMMD9, VPS13D, NAA10, SENP7, PRKAG1, FKBP4, PTAR1, TCP11L2, UPP1, TMC6, NELFE, COPS6, IFRD2, HCK, MTR, KPNA1, CARD19, NDUFS2, CLK1, DDX49, HSPA8, ZER1, AXIN1, PIM3, SAFB2, DAPK1, DEDD, ADD3, PPP1R12C, M6PR, SRRM2, PTTG1IP, RAB24, RAD50, EIF1B, HNRNPM, DCAF13, RNF40, CDK13, TCF12, DDX5, TRIP4, SMAP2, C1QBP, ZDHHC20, LYN, TUBB4B, VPS35, CLTC, SVIL, PSMA4, CMIP, SIN3A, POLR2K, R3HDM4, ANAPC4, PDS5B, KAT2B, STX4, NDUFA9, RNF213, DOK2, USP19, RRM1, RELB, RAB2A, CLEC2D, RNPEPL1, ZFAND5, BZW1, SMG1, STRAP, CD99, CASP1, DCTN1, PARP14, XRN1, TMC8, PDCD6, ARHGAP9, PREB, TNIP2, DNAJA4, ARFGEF2, SUZ12, LMAN1, CFL1, PPIP5K2, NUP210, PPIA, MED12, AGO2, HIPK1, RAB4A, RIOK3, SPSB3, ATP6V1A, UHMK1, SCAF4, PPP2CA, IKBKB, MLLT10, MBD6, NDFIP1, PPIF, UBA3, HNRNPLL, MPC1, NDUFA10, ATG14, IPO5, PFKL, PPP2R5C, SF1, YPEL5, RTN4, GCN1, RASA2, GDE1, LYPLA2, TANK, GNL3L, DLG1, IPO8, USP33, WDR77, TANGO2, NFAT5, DCAF5, ARID3B, USF1, TRPM7, XPO7, P4HB, EHBP1L1, PNPT1, CAB39, RUBCN, DNMT1, SMC3, EIF4G2, KPNA6, ABTB1, TMEM43, ST3GAL2, CNTRL, FCHO2, LUC7L2, BAZ2A, COPB2, BPTF, MBD2, DDX60L, MKNK1, TMEM131L, PSMD13, SIK3, HNRNPA2B1, MARCHF7, EIF2B2, IRAG2, CYB5R3, CALCOCO1, ATP2B4, WWP2, HEXA, ZYX, SNRPN, MRPL53, RAP1A, CLCC1, SIPA1, ANKRD12, CUEDC2, HNRNPD, PRCC, KDM1B, PSME2, NCSTN, PUM2, LGALS3BP, FBXO7, KLHDC2, GUK1, ITCH, REXO2, ANP32A, EIF3A, HECTD1, MINK1, AOAH, NAA20, NMRAL1, IMPDH2, SCFD1, RBX1, NAP1L1, OAZ1, ASH1L, ABCC1, GRHPR, AMPD2, NPLOC4, RPS21, ELOA, PPIL2, ASCC3, MED13L, IL6R, ACSF3, IMP4, MROH1, UTRN, TM9SF4, SLC30A7, ADSS2, LTB, PHYKPL, BAG1, NFKBIA, MORF4L1, SNRNP200, ARHGEF7, RASA3, IARS1, STK38, BRK1, FAM13B, RNF14, NFKB2, FAM50A, MAP2K4, RNF167, MAPK9, EEF1D, SCLT1, VCF1, PABPC4, ANKRD13A, MYG1, MAP3K7, GRK2, ATG2B, FNDC3B, DDX39A, YIPF3, UBAP2, ARID1A, BOD1L1, MAPKAPK5, WARS1, QRICH1, COPS3, SERPINB9, VIM, MGAT4B, ILKAP, SEC11C, DELE1, HDAC2, SMG5, TENT4A, RALB, TALDO1, CNPPD1, PAK2, SUPT5H, UBE2V1, FTSJ1, MAPK8, STAT6, WTAP, CUL3, UPF1, GPR107, CIC, NTAN1, MRTFA, UQCRC2, CDK5RAP3, TBC1D13, RHOF, PDHB, ABCE1, PIGT, EXOC3, SLC44A2, CCDC22, KANSL3, CCDC97, GTPBP2, EIF2D, PITRM1, RBPJ, TAF15, PHRF1, LMTK2, EIF3B, BRWD1, STAT2, RER1, TDP1, SLC2A3, ACTR10, TNRC6A, UTP14A, KREMEN1, EP400, ROCK1, SEC23B, PSMD3, DENND4B, PLAUR, ADAM8, DCAF11, OSM, EIF2S2, PXN, SETX, PPIL3, H2BC5, HCLS1, POLR2A, CARS1, CCAR2, PECAM1, CNOT11, DOT1L, ACTN4, NUP54, CALCOCO2, EIF2S3, SULF2, MAPKAPK2, USP4, AFF1, PGAM5, MAP4K4, KYAT3, FMNL1, EIF3L, XRN2, MAP2K1, NUP214, NT5C3A, TBC1D22A, SARAF, BLTP1, WIPF1, SPTAN1, PRDX1, ACTR1A, GSE1, MX2, NAPRT, JAK3, SMAD3, FER, TCIRG1, PHF20L1, TAMM41, TFDP1, PNISR, CHD2, TRAPPC8, SELENOO, SECISBP2, ING5, NCOA4, UBA5, FGR, YBX1, ATXN7L3, YPEL3, TRIP11, SF3A1, SPCS1, FES, TXNL4A, B4GALT3, USP25, FAM204A, METTL23, TCF3, PGK1, KIAA1191, SRCAP, OXA1L, ZCCHC2, MEFV, NARF, ESYT2, APPL2, SEPTIN7, STAT3, HMBOX1, RABGAP1, WDR59, RNF10, DCAF6, AKR1A1, SACM1L, ZFAND2B, ARHGAP27, MIOS, NAPA, LY75-CD302, GAB3, TIMM17B, TRIP12, ILF3, MFN2, XRCC5, DOCK8, EIF4A1, ACO2, RNF20, MRPL28, TCP1, ARAF, CNOT9, EIF3D, LUC7L, SGSM3, ATG16L2, MAN2A2, GDI1, TBPL1, DCAF15, RIPOR1, TRIM28, TRIM41, GBP5, HDAC3, RB1, NR4A2, PRKDC, TIA1, MACF1, SFI1, PHKG2, EMD, SLC11A1, WDR74, NDUFV1, SMARCE1, MADD, EIF1, AKAP9, LILRB1, DOCK11, CKAP5, ABHD16A, NADSYN1, WDTC1, DIP2A, GRINA, TLE3, LMNA, PHF10, RPA2, EIF3M, YARS1, RALGDS, SNX1, DENND6A, LCP2, UBE2Q1, TUFM, UCKL1, ZPR1, ARL8B, INTS11, LARP4B, HAX1, THOC6, NELFCD, HSD17B4, CAMKK2, G3BP2, PLXNC1, ZNF76, RPA3, TESPA1, EI24, HBS1L, CORO7, POLR3E, SSR4, DDX3X, CSNK1A1, TFRC, SERBP1, SF3B2, IQGAP2, RIT1, KDM7A, CSF3R, EIF4G1, CDK11A, HAGH, CAST, NEK7, AKAP13, CDC42SE1, NPL, CCDC82, SBF1, PRPF6, SH3BP1, N4BP2L2, ATP11B, UNC13D, TDP2, SIRPA, CD7, ADAR, EPS15, MAP3K8, ARHGEF18, ILF2, PACSIN2, SRSF2, MARK2, KARS1, ABR, MFF, TCF7, RPS24, ARFRP1, GIT2, VPS9D1, PTOV1, RFFL, SETD3, APBB1IP, HSF1, TMEM9B, NR2C2, NOTCH2, ZKSCAN1, CIB1, HK3, CCNH, SEC61A1, TESK1, DOCK10, VCP, THRA, WDR36, PELI1, NDUFA13, DDX42, ZMIZ1, CSF2RA, TCOF1, PCBP2, KIAA0319L, CSPP1, AFTPH, ARHGAP15, HLA-B, LRRFIP2, CCT7, RBBP4, USF2, TTLL5, PRDM2, FASTK, C2CD2L, SMARCC2, RABL6, ITPR1, SMC4, FBRSL1, PTPN12, PSMC4, NADK, MYO9B, KCMF1, PCIF1, HCFC1, TOP1, SAMHD1, LST1, CHMP4A, ENSA, UBXN2B, EIF2AK1, COMMD3-BMI1, SURF4, UHRF2, DPF2, G6PD, OSBPL9, MTCH1, TTC31, INO80C, DHPS, CTDP1, CYSTM1, MKNK2, NAGK, RIF1, SOS2, CDK17, MATR3, ODC1, DDX41, GAPVD1, RAPGEF1, PSMB8, FHOD1, XPO1, COG5, CEP120, DENND4C, TP53, MYO18A, HOOK3, FAU, HPS1, TFDP2, APRT, XPR1, CCT4, THYN1, SCYL1, DNAJA1, SSNA1, CYP20A1, ADSL, QSOX1, WBP2, LMNB2, NOP56, APP, COPS5, SYTL1, TTF1, SLC25A39, MEF2D, CCDC88C, REV1, MAP3K3, SF3B3, CSNK2B, MCTP2, MAN2B1, SETD5, SAFB, MED16, CALU, HNRNPK, CASC3, SETDB2, UBE2D2, PHF1, NIBAN1, INPPL1, RAF1, TGFB1, PRKCE, ABCF3, RBM8A, COG3, ABCF1, PPP4R3B, PADI2, HDLBP, SUB1, ATG9A, DNM2, KDM4B, PRRC2C, PTBP1, FBXL4, ERBIN, LRCH4, NCBP3, VPS26C, TNKS2, TTYH3, SIDT2, SHPRH, OPTN, PIK3IP1, UBR4, ZDHHC17, ILK, BMAL1, LARP1, GON4L, UBR1, CTDSP2, PPP2R3C, ADAM10, ZBTB40, FKBP2, MBOAT7, DEF6, ARF4, GBP1, TM9SF2, UBE3B, NIPBL, ANXA11, HNRNPU, PCM1, NBEAL2, MBOAT2, TRAF3IP3, SHARPIN, OSBPL11, TMEM219, DNAJB6, TTC7A, SKIC8, HLA-F, KDM6B, HK1, ZFAND1, EXOC7, SERPINA1, CYBC1, HMGN1, BTBD10, TENT2, KIF21B, MARF1, MKLN1, SUPT6H, SEL1L3, NRDE2, SSBP1, APOBEC3G, MAPK14, CEPT1, ACADVL, SMPD4, MAPRE2, CCM2, MYL6, SEC24C, DUS1L, SGSM2, PRC1, DENND5A, EIF2B4, CDK16, GPAA1, NHERF1, DNAJC11, GIGYF2, SLC25A3, NONO, ARRB2, PRPF31, HNRNPC, EDEM3, PRPF40A, ACRBP, ENTPD1, MRPL38, CTNNB1, INPP5K, CTC1, SQSTM1, PIK3CD, CLDND1, PPP6R1, DDX24, RBBP7, MRPL21, PREX1, MAFF, MDM4, LRPPRC, ZAP70, RCN2, ANKRD36C, JAK2, TAPBP, TMEM214, RIC8A, GPX4, PSME3IP1, TLN1, ARPC4-TTLL3, OTUD5, DYNC1H1, ADIPOR2, GAS7, SP140L, TNIK, FCGR2A, RBL2, PIP4K2A, TBC1D1, JAK1, TRIM33, TRAM1, SHKBP1, BABAM1, UQCRC1, PSMD9, HARS1, DDRGK1, BECN1, ARHGAP4, ARAP1, BEX4, TSPAN14, MTMR3, MYO1G, SRSF10, FCHSD1, TNFRSF1B, DCTN2, CCNDBP1, PNPLA2, LAMP1, ETV3, CARD8, GLYR1, CSNK1G2, ERGIC1, P2RX1, USP32, AMFR, AGFG1, OGDH, USB1, GOSR2, USP9X, AMD1, WNK1, ULK1, SAR1A, ZFC3H1, ATP6V1H, PSTPIP1, BET1L, ZFAND4, CSNK2A1, AMBRA1, HDAC6, EXOSC10, GNL3, ISCU, CD58, NRBP1, PLK3, GNB1, SLC35H1, SMARCD1, MED4, KRIT1, WDR37, CNN2, CSGALNACT2, PPP2R1A, HNRNPH1, CERK, ARMC8, BLTP3A, CDC27, KPNA5, PPP2R2A, PTPN2, DIAPH1, DENND4A, OCIAD1, ATXN1, RAB2B, GRAMD1A, PSMD2, CAPZA1, EDC4, EIF4G3, GNAS, MIF4GD, EPN1, VDAC3, MBTD1, BCCIP, RABEP1, HYOU1, EPRS1, PLXNB2, KDM5A, SRSF9, TMEM259, RIC1, USP48, TTC3, ZC3H7A, PPA2, TP53BP2, SPG21, RASSF5, MAST3, CPT1B, RB1CC1, LGALS3, PTPRC, LAIR1, NUMB, NCOR1, PRRC2A, FAM53B, XPNPEP1, ANXA5, TPT1, MEGF9, BTN3A1, PNP, CAP1, SMC5, SSH2, CTSB, SLAMF7, ATOSA, HSP90B1, RIPOR2, EML3, PARP10, TUBA4A, STIM2, HEXB, VNN2, THOC5, DBNL, RTCA, SNX17, TM9SF3, USP11, LBR, PER1, TBCD, PYGB, UBA6, GNPTG, FLCN, SSB, GPBP1L1, ACP1, TNIP1, PPID, RAD23A, DGKA, FLII, IMPDH1, CLK3, SOD2, PRKAB1, HDAC5, RHOT1, CASP4, AMPD3, MCM3AP, PTK2B, IL17RA, PLEKHA2, HNRNPR, ALOX5, SGTA, CYB5R4, NUCB1, YWHAZ, FLOT1, ODF2, EIF1AD, UBA2, AKIRIN1, RELCH, TOMM34, TOP2B, SNX13, PEX2, DNAJB12, CCAR1, CYB5R1, ATM, UBP1, PRKCA, MFSD1, WASHC2C, MIA3, PLEKHM2, RPS9, RSRC1, PBX2, NFYC, PIK3AP1, FNBP4, SLC26A6, LRRFIP1, HDGF, LPCAT1, NR1H2, GPD2, FBXO3, STXBP2, FURIN, SUDS3
Column: mmc3.xlsx-Significant_splicing_events-geneSymbol

Genes (196): CHD8, ZNF410, AGO2, ZNF148, SND1, RBM39, PEX2, ZBTB7B, CXXC1, SMC3, HMGA1, BPTF, BRD7, FXR2, PADI2, MEF2D, NELFCD, NFKB2, NR1H2, TOP2B, ILK, TCF3, CTBP1, BCL3, WRNIP1, CNOT3, CREB1, STAT3, CUL4A, NOTCH1, TCF7, SMARCE1, XRN2, NIPBL, ARID1A, KDM6A, RBPJ, POU2F2, PAF1, RBL2, PBX2, NELFE, STAG2, DPF2, ZMIZ1, NONO, USF1, SMARCC1, KAT8, RFX5, SUPT5H, PCBP2, ZNF316, MTA2, ZC3H11A, HMBOX1, KAT7, EWSR1, NFAT5, TP53, ASH1L, HDAC3, SIN3A, U2AF2, CCAR2, RXRA, BRD2, YBX1, ARID3B, DNMT1, KDM7A, EP400, USP7, TAF1, ZBTB44, SMCHD1, NCOR1, TBPL1, LMNB1, CTNNB1, HNRNPUL1, USF2, SMARCA4, PHB2, BCOR, ZBTB40, TAF2, CBX3, BRD9, CIC, HNRNPK, RFXANK, DOT1L, KDM5C, DAXX, MBD2, HCFC1, NR2C2, SQSTM1, BMAL1, AGO1, BRD4, MED12, SETX, ILF3, TOP1, PRKDC, MAFF, HNRNPH1, STAT6, ZNF76, DDX5, MCM7, STAT5A, HDAC1, MLXIP, SSRP1, HNRNPLL, RELB, HBP1, UBP1, SIPA1, HSF1, HDAC2, SRCAP, MAPK14, NFYC, KMT2C, LMNA, FUS, SMARCC2, PTBP1, TLE3, KMT2A, RB1, SP140, SAFB, MLLT1, TERF1, TCF12, RELA, TAF15, KDM5A, STAT5B, SREBF2, ZNF236, ETV6, GLYR1, PTPRA, MBTD1, XRCC5, HDGF, CSNK2A1, MECP2, AFF1, E2F4, FOXP1, HDAC6, NFKBIA, NUP98, CHD2, WRN, STAT2, KDM4B, SMC1A, SUZ12, IFI16, KAT5, KMT2D, SMARCA5, KDM6B, TCOF1, IKZF1, NCOA1, MEF2A, SMAD3, TCF25, IRF1, MBD1, GATAD2A, KAT2B, SRF, NCOA4, BAP1, TFDP1, SSB, SON, TRIM28, NCOR2, ZKSCAN1, ZNF335, KDM1B, ZNF592, NFKB1, TSC22D4, CHD4
Column: mmc4.xlsx-Mean_expr_correlation_TF-DAG-Transcription_Factor

Paper: PMC12809084
